Paper: PMC9271990
Gene lists read by software from the paper's tables and supplementary files (Rummagene). Names were converted to human gene symbols, whatever the organism studied; row order is not kept.

Column: CTM2-12-e888-s009.xlsx-Sheet_1-Table_S5_EPCAM_v_Epcam-_DEGs
Caption: TCs versus EPCAM‐negative TCs (p‐adj <0.05 and log2 fold‐change log2FC>1.5; Figure 2A and Table **S5**)  Table S5  Click here for additional data file
Genes (59): COL3A1, CALB2, DES, C1S, COL1A2, IGFBP4, NNMT, CCDC80, CEMIP, SPINT2, MUC1, SLC34A2, COL1A1, PDPN, CEACAM6, MT1G, MMP7, CFH, IGFBP6, COL8A1, C3, WFDC2, C1R, ITLN1, SERPING1, GYPC, LCN2, PTGDS, NAPSA, PTGIS, EGFL6, RARRES2, GDF15, PLA2G2A, TIMP1, CFB, DAB2, AQP1, S100A2, VCAM1, LAMB3, SPINK1, MGP, SPARC, PIGR, UPK3B, S100A9, LMO3, PRG4, MT1M, COXFA4L3, CA12, MT1F, CLDN4, HP, KRT7, UPK1B, CALD1, ADIRF

Column: CTM2-12-e888-s014.xlsx-Sheet_1-Table_S1_WBC_vs_CTC_degs
Caption: versus WBCs (adjusted p‐value [p‐adj] <0.05 and log2 fold‐change log2FC>1.5; Figure S2A and Table **S1**)  Table S1  Click here for additional data file
Genes (80): SELPLG, SELL, LCK, RUNX3, IL2RG, EVI2A, FYB1, POU2F2, TCF7, ENTPD1, IRF1, GNLY, SPOCK2, CHMP7, IL7R, LIMD2, NCOR2, CD84, WAS, ITGB2, CD2, C1QB, LAPTM5, JCHAIN, C1QA, IKZF1, CD53, CD52, LAX1, PTPRC, CD3E, IFITM1, LSP1, JAK3, ARHGDIB, CXCR4, NKG7, CD14, RPS29, TRAF3IP3, CD37, FCMR, PRKCB, PARVG, SRGN, S100A4, CCL5, LCP1, TXNIP, LEPROTL1, PCSK7, CD6, SEPTIN6, GZMA, ARHGAP4, ACAP1, PDE4B, EVL, TYROBP, PIM2, CCR7, TSC22D3, MZB1, ZAP70, PTPRCAP, CD3D, IL32, CST7, KLRB1, RAPGEF6, BTG1, HCLS1, GMFG, CD79A, IL10RA, CD27, GIMAP7, HCST, ZNF224, CORO1A

Column: CTM2-12-e888-s014.xlsx-Sheet_1-Unnamed_7
Caption: versus WBCs (adjusted p‐value [p‐adj] <0.05 and log2 fold‐change log2FC>1.5; Figure S2A and Table **S1**)  Table S1  Click here for additional data file
Genes (93): HSPB1, DES, MUC1, CFH, MIF, GDF15, GPRC5A, COL1A1, CCN1, MGP, SLC34A2, GSTP1, CFB, CLDN4, TNFRSF12A, SOX4, ADIRF, PTGIS, S100A16, TIMP2, RARRES2, FSTL1, COL1A2, CALB2, ELF3, HP, ID1, TUBA1C, S100A10, ITLN1, SLPI, COL6A1, CRABP2, ANXA2, LGALS3, TM4SF1, NUPR1, AQP1, LGALS1, DSTN, SAT1, APLP2, COL3A1, KRT19, KRT7, SERPINH1, IGFBP6, KRT18, CEACAM6, MT1E, RHOC, MDK, UPK3B, CAVIN1, CEMIP, PIGR, CD63, LGALS3BP, S100A6, LCN2, WFDC2, SPARC, PDLIM1, SDC4, SQSTM1, IFITM3, GAPDH, COL6A2, TIMP1, PLA2G2A, PDPN, CD59, CCDC80, POLR2L, SERPING1, PRG4, EFEMP1, RAB13, C3, IGFBP4, LMNA, C1S, CKB, C1R, S100P, CALD1, SFTPB, NAPSA, MT2A, IFI27, RAC1, NNMT, AGR2

Column: CTM2-12-e888-s004.xlsx-Sheet1-Table_S9_ICC_Scores_genes
Caption: was assessed by intracluster correlation coefficients (ICC score) using a curated gene set (Table **S9**)  Table S9  Click here for additional data file
Genes (36): MAL2, CLDN3, KRT8, CDH2, CLDN4, SDC1, MUC1, VIM, KRT7, SNAI2, DCN, MMP2, TWIST1, KRT18, SPARC, NAPSA, SNAI1, CDH3, COL1A2, S100A4, TGFB1, CEACAM6, CDH1, FN1, AGER, COL3A1, ST14, MMP3, EGFR, ZEB2, EPCAM, CDH11, ZEB1, ITGA5, KRT19, CLDN7
